Paper: PMC6756037 (part 6 of 6)
Gene lists read by software from the paper's tables and supplementary files (Rummagene). Names were converted to human gene symbols, whatever the organism studied; row order is not kept.

Column: 41375_2019_392_MOESM7_ESM.xlsx-PC_signature_genes-Unnamed_4
Caption: downregulated in prePBs and PBs compared with MBC (Supplementary Fig. S8A and Supplementary Table **S4**)  Supplementary Table S4
Genes (205): ACD, ADK, AGFG1, AGO4, AKT2, ALKBH2, ANXA11, ARID4B, ATF7IP, ATF7IP2, ATP6V0A2, BCKDHB, BCL7C, BDH2, BLTP3B, BNIP1, BRD7, BROX, BTLA, BZW2, C12orf57, C1QBP, C1orf35, C9orf72, CALM1, CAMLG, CAPG, CD55, CDK13, CEBPG, CENPF, CERS4, CLEC16A, CNKSR2, CNST, COIL, CREBRF, CS, CSK, CTDSPL2, CTRL, CUL4A, DAGLB, DCK, DDX21, DERL1, DNM2, DUS3L, DUSP10, EIF4G3, ELF4, EML4, EPHB6, EXO1, EZR, FAM53B, FBXL15, FBXO41, FDFT1, GBA3, GGA2, GGNBP2, GLMN, GMPS, GNA13, GON4L, GTF3C4, HACE1, HBA1, HLA-DRB1, HMGB3, HMGXB4, HSF5, HTT, IFT140, IMPA2, INO80D, INTS1, IPO4, IREB2, IVD, JMJD1C, KCNQ5, KLHL20, KMT2A, LAMTOR5, LAT2, LCK, LIG1, LIMD2, LMBRD1, LPGAT1, LRRC34, LRRC57, LSM6, LTA4H, LYPLA2, MAP3K8, MBNL3, MCM5, MED23, MELTF, MND1, MS4A1, MYB, NDE1, NECAP2, NFKBIA, OPA1, OSBPL10, PACS1, PAFAH1B2, PAX5, PCBP2, PDK3, PER1, PGLS, PHC1, PHLPP2, PIGB, PIK3CD, PKIA, PLEKHO1, PLK3, PLSCR3, PMM1, POLB, POM121, PPP4R1, PRDM4, PRPF31, PTDSS1, PTGER4, PTMA, PXK, R3HDM2, RAD54B, RAD54L, RANBP2, RASGRP2, RELB, RFX3, RHOF, RPL31, RPS15, RPS20, RPS7, RRM1, RTTN, RUFY2, S1PR1, SH3GL1, SH3KBP1, SIK3, SLC16A7, SLC9A7, SLC9A8, SMAD4, SNRPD1, SNX22, SNX25, SNX8, SPAG8, SPOPL, SREBF2, SSH2, SSRP1, STAT5A, STAT5B, STMP1, STRADA, STRN, STX10, SYT11, SZRD1, TARBP1, TMEM131L, TP53, TPGS2, TPP2, TRAF3IP2, TRAF4, TRMT44, TRPM7, TUBA1B, TXNRD2, UBA2, UBAP2L, UBE2C, UNC119, USP39, USPL1, UVRAG, VPS51, VTI1A, WDHD1, WDR37, WDR54, WDR74, WWP2, XKRX, XTBD1, ZBED2, ZNF185, ZNF34

Column: 41375_2019_392_MOESM6_ESM.xlsx-Feuil1-Unnamed_1
Caption: significant enrichment of genes involved in developmental processes (Supplementary Fig. S6 and Supplementary Table **S3**)  Supplementary Table S3
Genes (1088): ABCA1, ABL1, ABL2, ABLIM1, ACACB, ACE, ACHE, ACTA1, ACTN1, ACVR1B, ACVR1C, ACVR2A, ADAM10, ADAMTS12, ADAMTS7, ADAR, ADCY6, ADM, ADRA2B, AEBP1, AFAP1L2, AGRN, AHRR, AHSG, ALDH1A2, ALDH1A3, ALK, ALOX12B, ALOX15, ALPL, ALX1, ALX3, ALX4, ANK2, ANK3, ANO6, ANTXR1, APBA1, APBB1, APBB2, APC2, APCDD1, APLP1, AQP5, AREG, ARF1, ARHGEF1, ARHGEF10, ARHGEF11, ARHGEF26, ARHGEF7, ARID3C, ARK2C, ARNT2, ARRB1, ARSB, ARTN, ARX, ASAP1, ASCL2, ASCL4, ATL1, ATOH8, ATP8B1, AUTS2, AVP, AXIN2, B4GALT1, BAIAP2, BAMBI, BARHL1, BARHL2, BARX1, BARX2, BATF3, BCAS3, BCL11B, BCL2, BDH1, BDNF, BFSP1, BHLHE22, BHLHE23, BIN1, BMI1, BMP1, BMP2, BMP3, BMP6, BMP8B, BMPER, BMPR1B, BNC1, BOC, BOK, BPTF, BRSK2, BSX, BTF3, C1QTNF1, CACNA1C, CACNA2D2, CACNB4, CAMK2B, CAMK4, CAMTA1, CAPN3, CASP8, CATSPERB, CAV1, CAV2, CBX2, CBX4, CBX7, CBX8, CC2D1B, CCBE1, CCDC39, CCDC40, CCK, CCN1, CCN2, CCND1, CCNO, CD24, CD276, CD9, CDH1, CDH13, CDH15, CDH23, CDHR2, CDK5R1, CDK5R2, CDKN1C, CDKN2A, CDON, CDX2, CEBPA, CEBPD, CECR2, CELF4, CELSR1, CELSR2, CFC1, CFTR, CHL1, CHN1, CHRD, CHRDL2, CHRNB1, CHRNB2, CHRND, CHST3, CITED1, CITED4, CLCF1, CLOCK, CLU, CNN3, CNR1, CNTN1, CNTN2, COBL, COL11A1, COL18A1, COL1A1, COL25A1, COL27A1, COL2A1, COLQ, COMP, CPE, CPNE5, CRABP2, CRB1, CREB3L1, CREB5, CREBBP, CRLF1, CRTAC1, CRYM, CSF1, CSGALNACT1, CSNK1E, CST6, CTBP2, CTTN, CUX1, CUX2, CXADR, CXXC4, CYFIP1, CYP1B1, CYP26C1, CYP27B1, DAB2, DAB2IP, DACH1, DACT1, DACT3, DBN1, DBX1, DCC, DCLK1, DCLK2, DDAH1, DDN, DGCR6, DGKQ, DHH, DIXDC1, DLC1, DLG3, DLG5, DLK2, DLL1, DLL3, DLL4, DLX1, DLX2, DLX3, DLX4, DLX5, DLX6, DMRT3, DMRTA2, DNAJC2, DNMT3A, DNMT3B, DPY19L2, DPYSL2, DPYSL3, DPYSL4, DPYSL5, DRD1, DRD2, DRD3, DRGX, DSCAML1, DSP, DTX1, DUOX2, DUSP4, EBF3, EBF4, EDN1, EDNRA, EFEMP1, EFHD1, EFNA2, EFNA3, EFNA5, EFNB2, EFNB3, EGF, EGR2, EGR3, ELK4, ELL3, EML1, EMX1, EN1, EN2, ENAH, EOMES, EPAS1, EPB41L3, EPB41L4B, EPHA2, EPHB2, EPHB3, EPHB4, EPHX2, EPOP, ERBB2, ERBB3, ERC1, ERCC1, ERRFI1, ESR1, ETNK2, ETV4, ETV5, ETV7, EVL, EVX1, EXPH5, EXT1, F2R, F2RL1, FA2H, FAM20A, FARP1, FAT4, FBN1, FBN2, FEM1B, FERMT2, FEV, FEZ1, FEZF2, FGF10, FGF18, FGF19, FGF2, FGF5, FGF7, FGF8, FGF9, FGFR1, FGFR3, FGFRL1, FIGLA, FJX1, FKBP1B, FLI1, FLNB, FLNC, FLRT1, FLT1, FMN1, FN1, FNIP2, FOS, FOSB, FOSL1, FOXA3, FOXB1, FOXC2, FOXD2, FOXD3, FOXD4, FOXD4L1, FOXD4L3, FOXD4L6, FOXE1, FOXE3, FOXF1, FOXF2, FOXH1, FOXJ1, FOXK1, FOXL2, FOXN4, FOXO3, FOXP1, FOXP2, FOXP4, FRAS1, FRZB, FSCN2, FST, FSTL1, FSTL3, FSTL4, FZD1, FZD2, FZD3, FZD5, FZD6, FZD7, FZD8, GALR2, GAMT, GAP43, GAS2L1, GAS6, GATA2, GATA4, GATA5, GATA6, GBX1, GCNT1, GDF11, GDF6, GDF7, GDNF, GDPD5, GFI1, GFI1B, GJB2, GJB3, GJB6, GJC1, GLI1, GLI2, GLI3, GLIPR2, GLIS1, GLIS3, GNA11, GNAO1, GNAQ, GPC1, GPC6, GPM6A, GPR161, GPR4, GPRC5B, GPRIN1, GREM1, GRHL1, GRHL3, GRIN1, GRIN2A, GRN, GSC, GSC2, GSDME, GSTM3, GSX1, GSX2, GTF2IRD1, HAND1, HAND2, HAP1, HAPLN2, HAS3, HDAC4, HDGFL3, HEG1, HES1, HES3, HES5, HES6, HES7, HEY1, HEY2, HEYL, HHIP, HIC1, HIVEP3, HJV, HLA-G, HLF, HMGA2, HMX2, HMX3, HNF1B, HNF4G, HOMER1, HOPX, HOXA10, HOXA11, HOXA2, HOXA7, HOXA9, HOXB1, HOXB13, HOXB2, HOXB3, HOXB4, HOXB5, HOXB6, HOXB7, HOXB8, HOXB9, HOXC10, HOXC13, HOXC4, HOXC6, HOXC8, HOXC9, HOXD1, HOXD10, HOXD11, HOXD12, HOXD13, HOXD3, HOXD8, HOXD9, HP, HSF4, HSPB1, HTR2A, HYDIN, ID3, IFT54, IGF1, IGFBP5, IGSF9, IL11, IL27RA, IL34, INHBB, INSM1, INSR, IRAK3, IRF8, ISL2, ISLR2, ITGA1, ITGA5, ITGA6, ITGA7, ITGB4, ITGB5, ITPKA, JAG1, JAG2, JAK1, JAM3, JAZF1, KANK1, KANK2, KAZN, KCNA1, KCNAB1, KCNIP3, KCNQ4, KCP, KIF26A, KIF26B, KIT, KL, KLF12, KLF13, KLF14, KLF15, KLF2, KLF4, KLF7, KRT1, L1CAM, LAMA3, LAMA5, LAMB1, LAMP3, LATS2, LBX1, LEMD2, LFNG, LHX1, LHX3, LHX4, LHX5, LHX6, LHX8, LHX9, LIF, LIFR, LIMS2, LIN28A, LINGO1, LINGO3, LMNA, LMO1, LMX1A, LMX1B, LOXL2, LPAR1, LRFN1, LRFN2, LRP4, LRP6, LRRC4C, LRRFIP1, LRRK1, LRRN1, LRRN2, LTBP4, LTK, LUZP1, LYL1, MACF1, MACROH2A2, MAF, MAFA, MAFB, MAGI2, MAML3, MAMLD1, MAP1B, MAP3K13, MAP6, MAPK11, MAPK8IP2, MAPRE3, MAPT, MARK1, MBP, MCOLN3, MDFI, MDGA1, MDK, MECOM, MED12L, MEGF11, MEGF8, MEIS2, MEIS3, MERTK, MESP1, MEST, MET, METRN, METRNL, MFAP2, MFRP, MIB1, MICAL2, MID2, MITF, MKI67, MLLT10, MLLT3, MMP15, MMP24, MMP9, MNX1, MTSS1, MXD4, MXRA8, MYBL1, MYCN, MYH10, MYH11, MYLK, MYO1C, MYO6, MYO7A, MYOD1, MYOG, NACC2, NBL1, NCAM1, NDRG4, NEBL, NEDD4, NEDD4L, NEK5, NELL1, NEO1, NES, NEUROD2, NEUROG1, NEUROG2, NEUROG3, NEXN, NFAM1, NFASC, NFATC1, NFATC2, NFATC4, NFE2, NFIB, NFIC, NFIL3, NFIX, NGEF, NGFR, NHLH2, NKD1, NKD2, NKX2-2, NKX2-3, NKX2-5, NKX2-6, NKX3-2, NKX6-1, NKX6-3, NLGN1, NOG, NOL11, NOTCH2, NOTCH3, NOTO, NPAS1, NPAS2, NPAS3, NPAS4, NPHP3, NPNT, NPPC, NPR1, NPTX1, NPY, NPY1R, NR2E1, NR2F1, NR2F6, NR3C1, NR4A1, NR4A2, NR4A3, NR5A1, NR5A2, NR6A1, NRARP, NRIP1, NRP1, NRP2, NRXN3, NTF4, NTM, NTN1, NTN4, NTNG2, NTRK1, NTRK3, OBSCN, OBSL1, OCA2, OLFM2, OLIG1, OLIG2, OLIG3, ONECUT1, ONECUT2, ONECUT3, OPRD1, OPRM1, OSR1, OSR2, OTP, OTX1, OVOL2, OXT, P2RY2, PACRG, PAIP1, PAK1, PAM, PAPPA2, PAQR5, PARD3, PAX1, PAX2, PAX3, PAX6, PAX7, PBX3, PCDH8, PCGF2, PCSK6, PDE2A, PDE3A, PDE3B, PDE4D, PDE5A, PDGFA, PDGFRA, PDZD7, PERP, PEX7, PGF, PHLDA1, PHLDA2, PHLDB1, PHLDB2, PHOSPHO1, PHOX2A, PIAS2, PID1, PITX1, PITX3, PIWIL2, PKDCC, PKNOX2, PKP2, PLAU, PLCD1, PLCG1, PLEKHA1, PLXNA4, PLXNB1, PLXND1, PMP22, PODXL, POMC, POPDC1, POU3F1, POU3F2, POU4F1, PPARD, PPARGC1A, PPL, PPP1R13L, PRDM12, PRDM13, PRDM14, PRDM16, PRDM5, PRDM6, PRDM8, PREX2, PRICKLE1, PRKCH, PRKCQ, PRKCZ, PRKG1, PROK2, PROM1, PRR16, PRRX1, PSD, PTAFR, PTCH1, PTCH2, PTH1R, PTHLH, PTK7, PTPN5, PTPRA, PTPRD, PTPRF, PTPRM, PTPRR, PURA, PYGO1, QKI, RAC3, RAG1, RAI1, RAP1GAP, RAP1GAP2, RAPGEF6, RAPH1, RARG, RASL11A, RAX, RBFOX2, RBM19, RBM20, RBM38, RCN1, RCOR2, RERE, RET, RFX4, RGMA, RGMB, RGS20, RHOB, RILPL1, RIMS1, RIMS2, RIPK1, RIPK4, RNF207, RNF4, ROBO3, ROR1, ROR2, RORA, RORB, RPS6KA2, RPTOR, RSPO2, RSPO3, RTN1, RTN4R, RTN4RL1, RXRA, S1PR5, SACK1G, SAMD4A, SASH1, SATB1, SATB2, SCN5A, SCNN1B, SCRT1, SCT, SCUBE1, SDC1, SDC2, SDK1, SDK2, SEC14L2, SECTM1, SEMA3A, SEMA3B, SEMA3D, SEMA3F, SEMA4C, SEMA4G, SEMA5A, SEMA5B, SEMA6A, SEMA6D, SERPINB7, SERPINE2, SEZ6, SFRP1, SFRP2, SFRP4, SFRP5, SGCD, SGK1, SH3PXD2B, SHANK3, SHH, SHOX2, SIM1, SIM2, SIX1, SIX2, SIX3, SIX4, SIX5, SKI, SKOR1, SLC38A3, SLC6A4, SLC8A3, SLIT1, SLIT2, SMAD1, SMAD3, SMAD6, SMAD9, SMARCD3, SMYD2, SNAI2, SOCS3, SOCS7, SORBS2, SORBS3, SORL1, SOX13, SOX18, SOX21, SOX7, SOX8, SP5, SP6, SP8, SPAG16, SPEF2, SPHK1, SPOCK1, SPOCK2, SPON2, SPRY1, SPRY2, SPTB, SPTBN1, SPTBN2, SPTBN4, SRCIN1, SRPK1, ST14, ST18, STAT3, STK24, STK3, STMN1, STMN2, STMN3, STXBP1, SULF2, SYT2, TAF3, TAL1, TBC1D24, TBR1, TBX1, TBX2, TBX20, TBX21, TBX4, TBXT, TCEA1, TCEA3, TCF12, TCF21, TCF4, TCF7, TCF7L1, TCF7L2, TCFL5, TEAD1, TEAD4, TERT, TET1, TFAP2A, TFAP2C, TFAP2E, TGFB1I1, TGFB2, TGFBR3, TGIF1, THBS1, THBS4, THPO, THY1, TIAM1, TIMP2, TIMP3, TLE1, TLE2, TLL2, TLR2, TLX2, TLX3, TM4SF4, TMEFF2, TMOD1, TNC, TNFRSF11A, TNFRSF19, TNFRSF21, TNFSF14, TNIK, TOX2, TP73, TPBG, TRIB2, TRIM15, TRIM37, TRIM67, TRIM72, TRPS1, TSKU, TSPAN12, TSPAN2, TUBB2B, TUBB3, TULP1, TWIST1, TXNRD1, TYRO3, UCN, UCP1, ULK4, UMODL1, UNC13A, UNC5A, UNC5B, USH1G, USP2, UST, UTF1, UTS2R, VANGL1, VASH1, VAX1, VAX2, VEGFC, VGLL2, VLDLR, VSX1, VWC2, WLS, WNK4, WNT1, WNT10B, WNT16, WNT2B, WNT3, WNT3A, WNT4, WNT5A, WNT5B, WNT6, WNT7A, WNT7B, WNT8B, WNT9A, WNT9B, WT1, WWOX, XIRP2, YAP1, YBX2, ZBTB16, ZBTB20, ZBTB42, ZBTB46, ZBTB7C, ZEB1, ZFP36L1, ZIC2, ZMIZ1, ZMYM2, ZMYND11, ZNF219, ZNF280B, ZNF280D, ZNF385A, ZNF423, ZNF462, ZNF516, ZNF521, ZNF703, ZNRF3
